Gene lists read by software from the paper's tables and supplementary files (Rummagene). Names were converted to human gene symbols, whatever the organism studied; row order is not kept.

Genes (26): GLUL, ALDH1L1, SLC17A7, CLDN5, VTN, AQP4, STMN2, MOBP, OLIG1, MRC1, SNAP25, RBFOX3, SLC17A6, GAD1, MOG, SATB2, TMEM119, SOX9, OLIG2, PLP1, CX3CR1, PDGFRA, GAD2, MBP, GFAP, VIM
Column: JPN-240026-at-1.pdf-5-Unnamed_0; JPN-240026-at-1.pdf-5-features_plot; JPN-240026-at-1.pdf-6-CX3CR1; JPN-240026-at-1.pdf-6-CX3CR1_1; JPN-240026-at-1.pdf-7-OLIG2; and 5 more

Genes (29): HOPX, HPCA, SPOCK1, AMPH, KIT, YWHAH, UCHL1, NPTX1, NRIP3, SYN2, CHN1, SLC17A7, EPHA4, LMO4, CARTPT, CCK, BBLN, NPTXR, LYNX1, ENC1, ITM2B, NNAT, PRKCG, B3GAT2, NEUROD6, NSF, SCN3B, NEUROD2, THY1
Column: JPN-240026-at-2.pdf-0-Unnamed_0; JPN-240026-at-2.pdf-0-gene

Genes (35): SV2B, TRHDE, CACNG8, CLSTN2, CNIH2, SYT1, UHMK1, TUBB2A, BSN, HAGH, SYNGR1, YWHAG, GALNT17, SNCA, TMEM59L, SHISA6, TUBA1B, CREG2, CPNE6, YWHAB, ATP1A3, MAP2K1, NCALD, LINGO1, OPCML, SH3GL2, CPNE4, NAPB, SNAP25, SLC25A22, SYN1, ATP1B1, PRKCA, PRKCE, NELL2
Column: JPN-240026-at-2.pdf-1-STMN2; JPN-240026-at-2.pdf-1-STMN2_1

Genes (33): ATP6V0D1, APBA2, PGRMC1, TSPAN18, LY6H, FKBP1A, CALM3, SYNJ1, TESC, YWHAZ, CELF4, HSP90AA1, SNAP91, CAMK2B, ATP6V1B2, FABP3, GNG3, SCOC, RTN3, DNM1, MAP2K4, BASP1, DNAJC6, DMXL2, CARMIL2, WASF1, KLC1, PCDH8, SYP, ATP6V0E2, PTPRN, KCNA1, RAB3C
Column: JPN-240026-at-2.pdf-2-DHCR24; JPN-240026-at-2.pdf-2-DHCR24_1

Genes (34): EPS15, VAMP2, GAP43, HMGCS1, NT5DC3, TOMM34, TPI1, SARAF, PPP2R1A, MAP1B, KCNQ5, FKBP1B, PRDM8, STX1A, ELAVL2, PPP3CB, TMEM158, ATP6V0C, PLK2, DYNLT3, DKK3, GLRX, NRP1, B4GAT1, SYT13, AAK1, HSP90AB1, SUSD4, SULF2, RAB26, PGAP4, LY6E, INPP5F, KCNAB1
Column: JPN-240026-at-2.pdf-3-RAB3A; JPN-240026-at-2.pdf-3-RAB3A_1

Genes (23): OLFML2B, ADRA1D, RIMS1, AK5, AFF2, CPNE2, ATP6V0B, GRIK5, RASGRF1, DYNC1I1, SYT4, NOS1AP, TUBA4A, FGFR1, SMIM43, CDK14, RSPO3, TIPE3, SEMA6B, ABHD12, NSG2, SYNPR, CHRM3
Column: JPN-240026-at-2.pdf-4-KLK7; JPN-240026-at-2.pdf-4-KLK7_1

Genes (19): SLC24A3, EPDR1, TMEM178B, NAP1L5, ACSL4, FAM3C, VDAC3, PDK3, ATP6V1A, GLS, PLD3, SLC9A6, OAZ1, CALY, NPTN, GNAO1, MMD, OGFRL1, SNCG
Column: JPN-240026-at-2.pdf-5-NEFL; JPN-240026-at-2.pdf-5-NEFL_1

Genes (19): NECTIN1, CELSR2, WIPF3, GOT1, HMGCR, ENTPD6, CHST1, KCNN1, DUSP4, KIFAP3, CNTN1, ACVR1C, AP2M1, NDRG4, CFL1, SLC4A8, PCLO, SLC6A17, IDH3A
Column: JPN-240026-at-2.pdf-6-TMEM63B; JPN-240026-at-2.pdf-6-TMEM63B_1

Genes (18): STMN3, PNMA8B, VXN, KCNQ2, WSCD2, FZD7, ABCA3, NAP1L2, ATL1, MLLT11, ARHGEF25, TMEFF1, LIMK1, PKIB, DOCK9, BEX3, SNCB, SV2A
Column: JPN-240026-at-2.pdf-7-PGAM1; JPN-240026-at-2.pdf-7-PGAM1_1

Genes (19): SCG5, PTPRG, CACNA2D3, MAPK8IP2, BSCL2, RAB6B, MAPK1, ST8SIA3, ARC, CALM2, GRK3, PRKAR1B, SCAMP5, GALNT9, NCKAP1, ADAM11, KIF3C, RTN4RL2, HYCC1
Column: JPN-240026-at-2.pdf-8-TOLLIP; JPN-240026-at-2.pdf-8-TOLLIP_1

Genes (19): HPRT1, CLSTN3, SLC60A1, HS6ST3, ICAM5, CNRIP1, ARHGEF17, TSLIG3A, CAMK2A, ATP2B1, PFN2, CHGB, HK1, MTCH1, PTK2B, CEND1, B4GALNT1, PFKP, RBFOX1
Column: JPN-240026-at-2.pdf-9-SULT4A1; JPN-240026-at-2.pdf-9-SULT4A1_1

Genes (19): SYT5, PLPPR2, GHITM, SCN8A, STXBP1, KLHL2, LRRTM1, ACAT2, UNC13A, QSOX1, PPP6R1, ACOT7, OLFM1, SMIM10L2B, SMPD3, PDE1A, SLC6A7, CAP2, PTGS1
Column: JPN-240026-at-2.pdf-10-KIF3A; JPN-240026-at-2.pdf-10-KIF3A_1

Genes (19): EFR3B, KCTD6, TMEM178A, PREPL, RHBDD2, PGM2L1, KHDRBS3, EEF1A2, MBOAT7, PPM1E, CAPZA2, L1CAM, DLGAP1, RNF157, RAP2B, WDR7, AP2A2, INF2, BCAP31
Column: JPN-240026-at-2.pdf-11-ZCCHC12; JPN-240026-at-2.pdf-11-ZCCHC12_1

Genes (19): APC, PRICKLE2, PCDH20, COX7A1, TIMM17A, CNTNAP1, FGF13, NDFIP2, PRDX2, PDE2A, B4GALT6, OLA1, NEFH, TUBB4A, CMAS, PPP2CA, ARL6IP1, ATP6V1H, TMEM151B
Column: JPN-240026-at-2.pdf-12-IGSF21; JPN-240026-at-2.pdf-12-IGSF21_1

Genes (19): BEX2, ARHGDIG, VPS35, ANXA6, TPRG1L, ACTB, EHD3, MFSD12, RGS8, PAK1, ATP6V0A1, KCNMB4, ALDOC, ATP6V1E1, PSD3, TM7SF2, NAPA, ATP2A2, GRIA1
Column: JPN-240026-at-2.pdf-13-ARF1; JPN-240026-at-2.pdf-13-ARF1_1

Genes (19): AGAP3, SNRPN, MAPK9, UNC5A, NETO1, MDH1, HSPH1, GABRA5, NEGR1, LMBRD2, ITFG1, PRRT2, SERINC3, GRIA3, SCN2A, CDK5, SLC12A5, RAB15, TRIM36
Column: JPN-240026-at-2.pdf-14-MOAP1; JPN-240026-at-2.pdf-14-MOAP1_1

Genes (19): ZDHHC14, ARHGAP35, SLC66A2, PNMA8A, NR4A3, HOMER3, DPP6, CCDC28A, GALNT18, MAPK8IP3, RASD1, TAFA2, PLCB1, HOMER1, JPT1, LYPD1, GFOD1, BRINP1, NDFIP1
Column: JPN-240026-at-2.pdf-15-ACTR3B; JPN-240026-at-2.pdf-15-ACTR3B_1

Genes (19): ELOVL4, CADPS, RFK, DLG2, G3BP2, FDFT1, GRIA2, DNM3, RAC3, AJAP1, ADORA1, PNCK, TRIM37, TENM2, IFI6, SCGN, PGBD5, SNX10, SMIM10L2A
Column: JPN-240026-at-2.pdf-16-ATP6V1D; JPN-240026-at-2.pdf-16-ATP6V1D_1

Genes (19): ATP6AP2, PLEKHB2, MINK1, ATP6AP1, KIF5A, ERC2, WSB2, WARS1, CD83, ADARB1, MCTS1, IL34, ROCK2, POMT1, CAMK1G, GDE1, CDC42SE2, CALN1, ATP8A2
Column: JPN-240026-at-2.pdf-17-ATXN10; JPN-240026-at-2.pdf-17-ATXN10_1

Genes (19): TMEM9, TMEM150C, KLC2, FDPS, ZDHHC22, BAP1, EGR1, PRKAG2, SVOP, KIF21A, SLIT1, HSPA4L, NCOA7, SYBU, STOML1, AP2A1, UBE2QL1, PI4KA, RAD23B
Column: JPN-240026-at-2.pdf-18-DCC; JPN-240026-at-2.pdf-18-DCC_1

Genes (19): TUBB4B, ABI1, GLRB, HABP4, ARRB2, ARHGEF9, DSTN, SORT1, CRMP1, CADM3, UBE2E2, ADGRL1, SUMO3, REEP2, MAGED1, SLC25A11, SLC8A1, HUWE1, NRXN3
Column: JPN-240026-at-2.pdf-19-GNG2; JPN-240026-at-2.pdf-19-GNG2_1

Genes (19): UROS, MAPRE3, RIMKLA, SOCS7, TUBB3, CDKN2D, SAP18, MADD, MFSD6, AP2B1, PLXNA1, MTPN, VDAC1, SPINT2, LSM4, DUSP3, TTL, CLIP3, PPFIA3
Column: JPN-240026-at-2.pdf-20-PGP; JPN-240026-at-2.pdf-20-PGP_1

Genes (19): GMFB, PIP5K1C, PLPPR4, UBB, CCDC92, TENM3, TTC3, MAP1LC3A, WDR47, GPR158, ANK2, CCT5, GRIN2A, PRRT1, CAPNS1, BEX1, PHYHIP, RTN1, MAP2
Column: JPN-240026-at-2.pdf-21-ASPHD1; JPN-240026-at-2.pdf-21-ASPHD1_1

Genes (19): PITHD1, NDUFS2, TOMM70, FBXO9, RHEB, GABBR2, KCNAB2, MAP1A, MAP7D2, NRP2, BEX5, MAPT, FLOT2, GLO1, AP2S1, OTUB1, DGKZ, HSPA12A, PDHA1
Column: JPN-240026-at-2.pdf-22-ARHGAP26; JPN-240026-at-2.pdf-22-ARHGAP26_1

Genes (18): CAMKV, SH3BGRL2, TPD52, TTC19, TSPAN13, NECAP1, PCMT1, KIF21B, INSIG1, CHRM1, LONRF2, CLTC, RAP1GDS1, SIN3B, STUM, TMEM151A, NUDT21, TSPAN7
Column: JPN-240026-at-2.pdf-23-MYL12B; JPN-240026-at-2.pdf-23-MYL12B_1

Genes (19): PSD, ERC1, SEC61A2, CISD1, ACTR6, LPL, DGCR2, TMSB4X, KIAA1549L, FSD1, YJEFN3, CYFIP2, APMAP, CAMKK1, ACVR1, CD99L2, CADM2, PDXP, GUCY1B1
Column: JPN-240026-at-2.pdf-24-GPI; JPN-240026-at-2.pdf-24-GPI_1

Genes (18): KCNIP2, AKAP6, BAIAP2, ATP5F1B, PPFIBP1, RTN4RL1, IQSEC3, NDRG3, RCN2, CCT8, SYT7, SMIM13, PNMA3, EFR3A, AP3M2, ARPC4, FBXO21, ZBTB18
Column: JPN-240026-at-2.pdf-25-RTL8C; JPN-240026-at-2.pdf-25-RTL8C_1

Genes (18): PPME1, BNIP3, NPDC1, UBE2K, MAEA, C1orf216, TBPL1, CNTNAP2, ABHD6, OCIAD1, DNM1L, BMERB1, SNPH, CELF2, RNF11, NBL1, BCAS4, SLC2A3
Column: JPN-240026-at-2.pdf-26-HPCAL1; JPN-240026-at-2.pdf-26-HPCAL1_1

Genes (19): NRN1, LDB2, SRD5A1, UBE2E3, NTRK3, GDAP1, MAPK10, CLPTM1L, BLCAP, OPA1, FBXO44, MDH2, DYNC1H1, ARHGEF3, MYO5A, NUDCD3, ATP2B3, TSPAN5, RLIM
Column: JPN-240026-at-2.pdf-27-EPHA5; JPN-240026-at-2.pdf-27-EPHA5_1

Genes (18): NUMBL, STRAP, SEH1L, RAB11A, PAFAH1B1, C1orf52, CACNA1A, CDK5R1, ATP13A2, ATP8A1, JAK1, UQCRC2, PPP3R1, ATP1A1, CAMTA2, IRS2, ATP6V1C1, GRIN1
Column: JPN-240026-at-2.pdf-28-CACNB1; JPN-240026-at-2.pdf-28-CACNB1_1

Genes (18): TSPYL4, NMNAT2, GDI1, APBA1, KIF1A, COPS8, USP5, TAFA1, ACP2, RAB6A, PPP3CA, CASD1, MRPL28, TCAF1, CDC50A, VMA21, RETREG2, ATP6V1G2
Column: JPN-240026-at-2.pdf-29-ACTR1A; JPN-240026-at-2.pdf-29-ACTR1A_1

Genes (19): TSC22D1, PHACTR1, NECAB1, CHCHD6, RUNDC3A, PGAP1, NRXN1, UBQLN2, DEAF1, CAMK1D, NRCAM, RNF208, TUBB, KPNA2, ZYG11B, PNMA2, RTP5, TRIO, NRXN2
Column: JPN-240026-at-2.pdf-30-MICU1; JPN-240026-at-2.pdf-30-MICU1_1

Genes (19): RAC1, NME1, SLC25A46, GSK3B, USP22, LARP1, UBE2N, NAP1L3, PRDX3, WASL, PODXL2, DAGLA, KIAA1191, PSMB5, CNKSR2, AP3B2, MYT1L, SOD1, ARL8B
Column: JPN-240026-at-2.pdf-31-TMEM130; JPN-240026-at-2.pdf-31-TMEM130_1

Genes (19): ARL6IP5, GNB2, PAK3, MAGEE1, HIGD1A, PRKACA, GNAS, ARPC1A, FBLL1, FAM171A1, TM2D3, GRIN2B, BRWD1, EIF4G3, PPIA, NLRP1, PRXL2A, ARHGEF4, FAM162A
Column: JPN-240026-at-2.pdf-32-CLTB; JPN-240026-at-2.pdf-32-CLTB_1

Genes (17): PSMD1, MYH10, TRAPPC1, SPRN, LGI1, NFE2L1, DLG4, PJA2, CEP170B, PSMB3, DOC2A, MMP17, TXNL1, KIAA0513, NDN, LSAMP, SEZ6L2
Column: JPN-240026-at-2.pdf-33-NDUFA5; JPN-240026-at-2.pdf-33-NDUFA5_1

Genes (19): PRPS1, ARPC5L, VSTM2L, TECPR1, GPRASP1, PTPRO, AASDHPPT, PPP2R2C, GPR155, DNAJC5, FEM1B, CMIP, PIN1, PRKCZ, TMEM160, PSMD8, FASN, RUFY3, RNF187
Column: JPN-240026-at-2.pdf-34-FAM131A; JPN-240026-at-2.pdf-34-FAM131A_1

Genes (19): KCNJ6, PPA1, GPM6A, ATP5MC3, SPRYD3, CLSTN1, MAPRE2, UBE2V2, TSPYL2, ATP5PB, WBP2, ARF3, CACYBP, DYNLRB1, PKM, GABRB3, SH3BGRL3, SNX3, REEP1
Column: JPN-240026-at-2.pdf-35-ATP5F1C; JPN-240026-at-2.pdf-35-ATP5F1C_1

Genes (19): CPE, ORAI2, CAPZB, ARHGDIA, RYR2, SDCBP, SEPTIN3, SIRPA, ENO2, UQCRH, APBB1, BTBD3, B3GAT1, HSPA9, RAN, SUB1, APP, RAB2A, SREBF2
Column: JPN-240026-at-2.pdf-36-PRNP; JPN-240026-at-2.pdf-36-PRNP_1

Genes (19): MIF, ATP5MJ, CTSD, TSPYL1, MLF2, POLR2L, FAIM2, HINT1, ATP5F1D, CCDC85B, YWHAE, NALF1, ATP5MC1, TLE5, SKP1, PPP2CB, SELENOW, CDIP1, UNC13C
Column: JPN-240026-at-2.pdf-37-PGK1; JPN-240026-at-2.pdf-37-PGK1_1

Genes (18): COXFA4, RTN4, PRKCB, CPLX2, VSNL1, ETV1, NEFM, MET, HS3ST2, POU3F1, MPPED1, SLC22A17, ATP5IF1, DYNLL1, CRYM, CCN3, RGS4, GABARAPL1
Column: JPN-240026-at-2.pdf-38-SERINC1

Genes (19): ETV1, GABARAPL1, HS3ST2, SLC22A17, COXFA4, CPLX2, RGS4, CCN3, CRYM, VSNL1, POU3F1, DYNLL1, MPPED1, PRKCB, MET, ATP5IF1, NEFL, RTN4, NEFM
Column: JPN-240026-at-2.pdf-38-SERINC1_1

Genes (15): FNDC1, GFRA1, GDA, COX6A1, PCSK1, CTXND1, FIBCD1, NTS, TMSB10, BHLHE40, CABP1, GABRA1, NRSN1, HAPLN4, SERPINI1
Column: JPN-240026-at-2.pdf-39-FXYD6

Genes (18): FIBCD1, GDA, HAPLN4, GFRA1, NRSN1, CTXND1, SERPINI1, NTS, CABP1, COX6A1, BHLHE40, COXFA4, GABRA1, LMO4, FNDC1, TMSB10, RTN1, PCSK1
Column: JPN-240026-at-2.pdf-39-FXYD6_1

Genes (16): STMN1, CKB, PEX5L, FBXW7, SYT11, TTC9B, TTC9, TAGLN3, COX6C, GABRB2, DIRAS2, DCLK1, SYNGR3, AKAP12, PARM1, ITPR1
Column: JPN-240026-at-2.pdf-40-ARPP19

Genes (18): ITPR1, TTC9, SYNGR3, FBXW7, TAGLN3, DIRAS2, PEX5L, GABRB2, AKAP12, COX6C, CKB, DCLK1, MDH1, STMN1, CALM2, PARM1, TTC9B, SYT1
Column: JPN-240026-at-2.pdf-40-ARPP19_1

Genes (14): HSPA8, RCAN2, COX4I1, ELMO1, ELAVL4, FN1, ATP5MK, PRMT7, FEZF2, CABP7, MAN1A1, CPLX1, LZTS1, LDHA
Column: JPN-240026-at-2.pdf-41-PCP4

Genes (19): ELAVL4, CHN1, PRMT7, MAN1A1, STMN2, ATP5MK, FN1, RCAN2, CABP7, CPLX1, HSPA8, BEX5, SYP, LZTS1, LDHA, FEZF2, COX4I1, SNAP25, ELMO1
Column: JPN-240026-at-2.pdf-41-PCP4_1

Genes (14): CHCHD10, ISCU, COX7A2, CYP46A1, SEZ6, UGP2, RASL10A, FARP1, DUSP6, PCSK2, EVL, NDUFB9, MGST3, CHL1
Column: JPN-240026-at-2.pdf-42-GNG31

Genes (19): MAP2, CYP46A1, FARP1, RASL10A, SEZ6, VXN, PCSK2, COX7A2, DUSP6, MGST3, ISCU, NDUFB9, SNCG, EVL, ENO2, UGP2, CHCHD10, ATP5F1B, CHL1
Column: JPN-240026-at-2.pdf-42-GNG3

Genes (10): GPX4, PCDH7, PRKAR2B, SLC24A2, TGFBR3L, BCL11B, THRB, CYCS, DOK6, NELL1
Column: JPN-240026-at-2.pdf-43-CTXN1

Genes (18): THRB, NELL1, PRKAR1B, MAP1LC3A, NEFH, TGFBR3L, SLC24A2, ATP5MC3, BCL11B, GPX4, DOK6, PCDH7, PRKAR2B, TUBB3, EFR3A, CYCS, ATP2B1, TRIM36
Column: JPN-240026-at-2.pdf-43-CTXN1_1

Genes (13): OXR1, LMO3, PTPRN2, RGS5, CA11, SATB1, FXYD7, ATP5F1A, CDK5R2, VGF, TRNP1, RAB3B, ATP2B4
Column: JPN-240026-at-2.pdf-44-INA

Genes (18): PTPRN2, RGS5, ATP2B4, RAB3B, ATP5F1A, LMO3, OXR1, SATB1, VGF, CA11, ATP5IF1, SNX10, SLC8A1, PPP3R1, NDFIP2, FXYD7, TRNP1, CDK5R2
Column: JPN-240026-at-2.pdf-44-INA_1

Genes (14): CYRIA, DDN, SLC4A10, CORT, ETV5, PEG10, MRPL33, PCDH17, SCN2A, TUBG2, SEZ6L, ATP2B2, MICAL2, ECPAS
Column: JPN-240026-at-2.pdf-45-PGM2L11

Genes (19): TUBG2, ECPAS, SCN2A, CORT, PEG10, RFK, ETV5, MRPL33, ATP2B2, SLC4A10, NCOA7, SEZ6L, MYO5A, PCDH17, MICAL2, CYRIA, DDN, MOAP1, GOT1
Column: JPN-240026-at-2.pdf-45-PGM2L1

Genes (14): CLEC2L, SLC25A4, BCL11A, CAMK2D, PAM, DIRAS1, SSBP3, FGF12, FNDC4, CELF5, RAP1GAP, HCN1, KCNIP4, SPHKAP
Column: JPN-240026-at-2.pdf-46-CCND2

Genes (19): BCL11A, PAK1, DIRAS1, PI4KA, CDKN2D, FNDC4, SSBP3, HOMER1, CAMK2D, SPHKAP, CELF5, HSPA12A, HCN1, SLC25A4, RAP1GAP, CLEC2L, FGF12, PAM, KCNIP4
Column: JPN-240026-at-2.pdf-46-CCND2_1

Genes (17): SCG2, AQP4, EFHD2, SPARC, KIF5C, CST3, GAD1, GJA1, GFAP, SNORC, SST, TAC1, AGT, LGALS1, NPY, AQP1, DBI
Column: JPN-240026-at-2.pdf-47-PLPPR41

Genes (19): GFAP, EFHD2, KIF5A, AQP4, GJA1, GAD1, DBI, AQP1, SPARC, LGALS1, SNORC, SCG2, UNC13C, AGT, CST3, TAC1, KIF5C, SST, NPY
Column: JPN-240026-at-2.pdf-47-PLPPR4

Genes (18): CDK2AP1, LHX6, TNC, MYBPC1, ASCL1, ADD3, NDRG2, NTRK2, MT1E, PRDX6, SPARCL1, FAM107A, RHOBTB3, METRN, GAD2, AHCYL1, HSPB8, GPM6B
Column: JPN-240026-at-2.pdf-48-ELFN1

Genes (19): SPARCL1, GAD2, CDK2AP1, ADD3, AHCYL1, ASCL1, NDRG2, MT1E, METRN, LHX6, RHOBTB3, PRDX6, MYBPC1, TNC, GPM6B, HSPB8, KIF1A, FAM107A, NTRK2
Column: JPN-240026-at-2.pdf-48-ELFN1_1

Genes (17): KCNC2, ALDH1A1, VCAN, NXPH1, ITM2C, RAPGEF4, NEBL, AP1S2, PRDX1, GSTM5, PLCD3, MARCKS, PON2, PSD2, WLS, CTSH, ID4
Column: JPN-240026-at-2.pdf-49-TAC3

Genes (18): VCAN, PON2, SHISA6, RAPGEF4, GSTM5, AP1S2, KCNC2, NXPH1, ID4, WLS, PRDX1, ALDH1A1, CTSH, PLCD3, ITM2C, MARCKS, PSD2, NEBL
Column: JPN-240026-at-2.pdf-49-TAC3_1

Genes (16): FXYD1, MT2A, HES6, TRIL, SPX, CTNND2, PLEC, PMP2, GRIA4, MLC1, ADCYAP1R1, CAMK2G, ENHO, GABRG1, RPH3A, DDAH1
Column: JPN-240026-at-2.pdf-50-DTNA

Genes (19): B3GAT2, RPH3A, DDAH1, CTNND2, PMP2, ENHO, OGFRL1, MT2A, MLC1, ADCYAP1R1, FXYD1, PLEC, TRIL, HES6, GABRG1, RAB3B, SPX, GRIA4, CAMK2G
Column: JPN-240026-at-2.pdf-50-DTNA_1

Genes (10): SLC38A1, SLC6A1, NR2F1, PITPNC1, COTL1, SDC3, PLPP3, SDC4, PTPRZ1, ABAT
Column: JPN-240026-at-2.pdf-51-SYNPR1

Genes (19): NR2F1, SLC38A1, SDC3, FXYD6, TUBB3, ABAT, CACNG8, APC, COTL1, SLC6A1, RCAN2, CELF4, SDC4, PITPNC1, PTPRZ1, PLPP3, GAD1, NEGR1, RAB3C
Column: JPN-240026-at-2.pdf-51-SYNPR

Genes (17): CNP, TF, MBP, FTL, RPS27, SCD, RPS12, MOBP, RPL34, PLP1, PPP1R14A, RPS29, RPL37A, CRYAB, RPL37, PTGDS, FTH1
Column: JPN-240026-at-2.pdf-52-MTRNR2L8

Genes (20): PTGDS, RPL37, GFAP, RPS29, SCD, PLP1, MOBP, VGF, MBP, CNP, TF, RPS27, CARTPT, CRYAB, RPS12, FTH1, FTL, PPP1R14A, RPL34, RPL37A
Column: JPN-240026-at-2.pdf-52-MTRNR2L8_1

Genes (19): MT-ND2, ERMN, RPL30, DBNDD2, PTMA, OPALIN, RPL21, MAG, MT-ND4L, CLDN11, RPL41, BCAS1, NKX6-2, S100B, PLEKHB1, MOG, MYRF, RPS23, RPLP1
Column: JPN-240026-at-2.pdf-53-RNASE1; JPN-240026-at-2.pdf-53-RNASE1_1

Genes (18): CLDND1, EVI2A, QDPR, EEF1A1, CLU, SPP1, CNDP1, ANLN, RPS28, TMEM144, RPL10, KLK6, MT-ND5, RPL32, RPS27A, RPS6, ENPP2, CARNS1
Column: JPN-240026-at-2.pdf-54-UGT8; JPN-240026-at-2.pdf-54-UGT8_1

Genes (17): RPL26, QKI, LPAR1, RPL19, MTURN, APOD, RPL13A, TTYH2, GJB1, RPL11, FA2H, RPS19, SELENOP, RPL13, CAPN3, PLPP2, RPS13
Column: JPN-240026-at-2.pdf-55-SEPTIN4; JPN-240026-at-2.pdf-55-SEPTIN4_1

Genes (17): GPR37, RPS15, PLLP, RPS11, ADAMTS4, RPL23A, CNTN2, RPS25, PAQR6, FOLH1, DST, GPRC5B, MAL, MBNL2, LUC7L3, RPS18, LANCL1
Column: JPN-240026-at-2.pdf-56-BOK

Genes (18): RPS18, GPRC5B, RPL23A, LUC7L3, RPS15, LANCL1, DST, MAL, RPS25, PLLP, ADAMTS4, INF2, CNTN2, GPR37, PAQR6, RPS11, FOLH1, MBNL2
Column: JPN-240026-at-2.pdf-56-BOK_1

Genes (19): NDUFS7, LIMCH1, CERCAM, SLCO1A2, RPS14, FADS2, TMEM125, RPS3A, DAZAP2, SLC31A2, HAPLN2, RPL38, PMP22, ELOVL1, HIPK2, PICALM, GRHPR, CDC42EP1, MTSS2
Column: JPN-240026-at-2.pdf-57-SOX10; JPN-240026-at-2.pdf-57-SOX10_1

Genes (18): S1PR5, STOM, MARCKSL1, IPO13, RPL28, FSCN1, EDIL3, SYNJ2, ABHD17A, RPS21, SPAG9, CCNI, NFASC, ABCA8, RAPGEF5, RPS8, PTN, ARHGAP21
Column: JPN-240026-at-2.pdf-58-GNAI1; JPN-240026-at-2.pdf-58-GNAI1_1

Genes (18): RHOA, RPS16, MAP7, DNAJB2, CDK18, PLEKHH1, ERBB3, CREB5, LARP6, TMEM63A, OMG, NINJ2, GATM, AIF1L, PIP4K2A, TALDO1, IRF2BP2, LAMP2
Column: JPN-240026-at-2.pdf-59-AL359091_1; JPN-240026-at-2.pdf-59-AL359091_1_1

Genes (17): AQP11, ASPA, RPL39, HSPA2, RHOB, NOP53, CSRP1, ACTN4, H3-3A, JUND, LHPP, SLC6A11, GCSH, TTLL7, SOX8, RPS24, ELOVL5
Column: JPN-240026-at-2.pdf-60-DNER

Genes (18): CSRP1, AQP1, ASPA, ELOVL5, JUND, TTLL7, HSPA2, SLC6A1, SOX8, GCSH, PEX5L, RPS24, LHPP, H3-3A, RHOB, NOP53, ACTN4, RPL39
Column: JPN-240026-at-2.pdf-60-DNER_1

Genes (19): YBX1, PAQR8, STMN4, SLC38A2, CCDC88A, SUN2, GSTP1, TPPP, PRKCSH, EFCAB14, TMEM258, TMEM235, NDRG1, HSPA1A, RBPJ, BACE1, CXCL14, CD99, KTN1
Column: JPN-240026-at-2.pdf-61-TP53INP2; JPN-240026-at-2.pdf-61-TP53INP2_1

Genes (17): GLDN, HMGB1, MAN1A2, BIN1, PBXIP1, RPL36AL, TUBA1A, RGCC, SLAIN1, TPT1, HMGN2, C1orf122, BCAN, ALAD, RPL18A, GJC2, SOX2
Column: JPN-240026-at-2.pdf-62-FAU

Genes (18): NDRG2, TPT1, SLAIN1, GJC2, MAN1A2, GLDN, C1orf122, HMGB1, RPL36AL, RPL18A, RGCC, TUBA1A, SOX2, PBXIP1, BIN1, BCAN, HMGN2, ALAD
Column: JPN-240026-at-2.pdf-62-FAU_1

Genes (19): CA2, C3, PHLDB1, SRCIN1, NUMA1, TIMP2, RPL9, NPC2, RPL31, SLC44A1, SEMA3B, KIF5B, PSAT1, A2M, CADM4, PCSK6, MXI1, PDE1C, RPLP2
Column: JPN-240026-at-2.pdf-63-HIP1R; JPN-240026-at-2.pdf-63-HIP1R_1

Genes (18): FEZ1, DYNC1I2, PLAAT3, RPL5, RASSF2, SYNGR2, RPL36, PACS2, FIS1, TMEM165, HLA-B, EEF1B2, RHOU, GNAI2, LAMP1, SEPTIN2, EZR, RNH1
Column: JPN-240026-at-2.pdf-64-AC092958_1; JPN-240026-at-2.pdf-64-AC092958_1_1

Genes (18): RNF130, RALY, LIPE, FAM107B, DOHH, RPL35, HLA-DRA, CMTM5, SLC12A2, FNTA, PAIP2B, SHROOM4, TSC22D4, RPS15A, RELN, FLNC, LGALS3BP, SLC2A1
Column: JPN-240026-at-2.pdf-65-PABPC1; JPN-240026-at-2.pdf-65-PABPC1_1

Genes (18): PRR18, RPL29, ANXA5, RPS17, DOCK5, DNM2, S100A10, ADARB2, KCNJ10, LDB3, CENPB, RPS9, ITPKB, RAP1A, AMOTL2, PCDH9, SLC48A1, HDAC11
Column: JPN-240026-at-2.pdf-66-ZEB2

Genes (19): LDB3, SLC48A1, RPL29, GPM6B, ITPKB, RPS9, DNM2, PCDH9, KCNJ10, AMOTL2, DOCK5, PRR18, S100A10, RAP1A, RPS17, CENPB, HDAC11, ADARB2, ANXA5
Column: JPN-240026-at-2.pdf-66-ZEB2_1

Genes (16): ZCCHC24, LIX1, GLTP, FGFR2, IFI27, CLIC4, RASGRP3, NICOL1, RPL36A, GSN, MYO6, CERS2, TST, B2M, ARHGAP23, RHOG
Column: JPN-240026-at-2.pdf-67-ITM2A

Genes (18): ARHGAP23, RASGRP3, CERS2, NICOL1, TST, GSN, LIX1, SPARC, B2M, GLTP, CLIC4, RPL36A, IFI27, FGFR2, RHOG, ZCCHC24, MYO6, CDK2AP1
Column: JPN-240026-at-2.pdf-67-ITM2A_1

Genes (19): PHGDH, EPB41L2, FAM222A, COL9A2, CSKMT, SEPTIN8, DPYSL2, CD81, CRTAP, PCDH10, SREBF1, ALCAM, TMBIM6, VIM, PLXNB1, LIFR, SLC14A1, ANP32B, SECISBP2L
Column: JPN-240026-at-2.pdf-68-TSPAN15; JPN-240026-at-2.pdf-68-TSPAN15_1

Genes (17): COL9A3, MYL6, MYO10, DENND5A, ZDHHC9, FRMD4B, GAL3ST1, FBXO2, CD74, CYTH1, AHNAK, DYNC1LI2, TMC6, NIPAL3, OLIG1, ABCA2, MYLK
Column: JPN-240026-at-2.pdf-69-HHATL

Genes (18): TMC6, DYNC1LI2, ZDHHC9, FRMD4B, MYO10, CD74, FBXO2, AHNAK, HSPB8, DENND5A, NIPAL3, OLIG1, ABCA2, GAL3ST1, MYLK, CYTH1, COL9A3, MYL6
Column: JPN-240026-at-2.pdf-69-HHATL_1

Genes (18): WNK1, DDR1, TMEM98, TPPP3, AEBP1, TJP1, RTKN, SCARB2, CD82, C21orf91, RPS3, TTYH1, OLIG2, TLN1, WASF2, PLEKHG3, MAP6D1, SFRP2
Column: JPN-240026-at-2.pdf-70-USP54

Genes (19): C21orf91, RTKN, TJP1, WASF2, TPPP3, RPS3, CD82, SFRP2, SCARB2, METRN, PLEKHG3, TMEM98, AEBP1, WNK1, DDR1, MAP6D1, OLIG2, TTYH1, TLN1
Column: JPN-240026-at-2.pdf-70-USP54_1

Genes (17): IFITM3, PDE8A, KIF13B, TMBIM1, LGI3, PAQR4, MCAM, DAAM2, EFHD1, CAVIN1, ID1, RPS10, MVB12B, PREX1, NUPR1, REEP3, PKP4
Column: JPN-240026-at-2.pdf-71-SPTLC2

Genes (18): IFITM3, CAVIN1, PAQR4, PRDX1, RPS10, MCAM, PREX1, ID1, EFHD1, MVB12B, PDE8A, LGI3, TMBIM1, REEP3, NUPR1, PKP4, KIF13B, DAAM2
Column: JPN-240026-at-2.pdf-71-SPTLC2_1

Genes (16): SERPINA3, CFL2, LIPA, VWA1, PHLPP1, PSEN1, DIP2B, GAB1, NPC1, NACA, EFS, CD9, HLA-E, SEMA4D, RPL35A, LSS
Column: JPN-240026-at-2.pdf-72-WIPF1

Genes (18): VWA1, LIPA, RPL35A, PSEN1, LSS, DIP2B, HLA-E, GAB1, DBI, PHLPP1, NPC1, SERPINA3, CFL2, EFS, SEMA4D, CD9, AGT, NACA
Column: JPN-240026-at-2.pdf-72-WIPF1_1

Genes (19): RPL12, MAP3K11, RPS7, CDK19, ERBIN, NEK7, HHIP, RPL6, LITAF, LDLRAD4, RPSA, PRRG1, FGF1, HIP1, SHTN1, POU3F3, FMNL2, LMTK1, EEF1D
Column: JPN-240026-at-2.pdf-73-CTNNA1; JPN-240026-at-2.pdf-73-CTNNA1_1

Genes (19): SEMA6A, RNF13, ANKRD40, APLP1, PCBP4, RPL18, PXK, TMCC3, CBR1, GRM3, ST18, H3-3B, SERINC5, DOCK1, NENF, GALNT15, CDKN1C, SEPTIN7, MTUS1
Column: JPN-240026-at-2.pdf-74-CHADL; JPN-240026-at-2.pdf-74-CHADL_1

Genes (19): APOC1, MT3, CARHSP1, APOE, MT-CO1, SIRT2, MT-CO3, MT-ND1, RPL8, SLC1A2, C1orf198, VAMP3, GLUL, MT-ND4, MT-ND3, MT-CYB, MT-CO2, MT-ATP6, MT-ATP8
Column: JPN-240026-at-2.pdf-75-PTPRD

Genes (23): MT-ND1, MT-CO1, RPL8, SIRT2, MT-ND4, MT-ATP6, GLUL, MT-ATP8, CST3, MT-ND3, MT-CO2, MT3, APOE, MT-CO3, MT-ND5, CARHSP1, MT-ND2, C1orf198, SLC1A2, MT-ND4L, APOC1, VAMP3, MT-CYB
Column: JPN-240026-at-2.pdf-75-PTPRD_1

Genes (12): FABP7, TNNT1, ADIRF, NCS1, FBXL16, S100A13, SLC1A3, ETNPPL, WIF1, MT1G, MT-ND6, TUBB2B
Column: JPN-240026-at-2.pdf-76-PLAC9

Genes (18): FBXL16, MT2A, ENHO, MT1G, MT1E, TNNT1, ADIRF, DDN, ETNPPL, S100A13, WIF1, MT-ND6, RGCC, NCS1, TUBB2B, SLC1A3, FABP7, SPARCL1
Column: JPN-240026-at-2.pdf-76-PLAC9_1

Genes (12): GP1BB, ATP1A2, GNG7, RPL17, IGFBP7, DIO2, MT1X, MT1M, NSMF, OAF, S100A1, PPP1R1A
Column: JPN-240026-at-2.pdf-77-RPLP0

Genes (18): GP1BB, S100A1, OAF, RPL17, DIO2, RPL13, GNG7, MT1M, NDRG2, ATP1A2, PPP1R1A, NSMF, RPL26, MT1X, RPS24, VIM, IGFBP7, METRN
Column: JPN-240026-at-2.pdf-77-RPLP0_1

Genes (14): HTRA1, RBP1, CRTC1, CALB1, SOWAHA, GJB6, CSPG5, MGST1, ATP1B2, ZNF358, CAMK2N1, SLC25A23, S1PR1, BAALC
Column: JPN-240026-at-2.pdf-78-GLUD1

Genes (18): NTRK2, CSPG5, TTYH1, BAALC, MGST1, SLC25A23, HTRA1, PON2, RBP1, CAMK2N1, S1PR1, CRTC1, GSTM5, SOWAHA, GJB6, ATP1B2, ZNF358, CALB1
Column: JPN-240026-at-2.pdf-78-GLUD1_1

Genes (21): CD24, IDH2, PPFIA2, SEMA5A, NCDN, STXBP6, AGAP1, C11orf87, SFXN5, SLC1A4, ASRGL1, NPTX2, PLEKHA2, SLC30A3, ADCY1, GABRD, TMT1A, ADGRG1, NRGN, GABRQ, PSD
Column: JPN-240026-at-2.pdf-79-PALM

Genes (25): GABRQ, SLC1A4, PLPP3, STXBP6, IDH2, SFXN5, ADCY1, CALB1, GABRD, PHYHIP, NRGN, NPTX2, C11orf87, CD24, AGAP1, PLEKHA2, TMT1A, PPP1R1A, NCDN, ASRGL1, SEMA5A, PSD, PPFIA2, SLC30A3, ADGRG1
Column: JPN-240026-at-2.pdf-79-PALM_1

Genes (29): CALM1, JAG1, TNNT2, LRTM2, BTG1, KCNK1, THOC3, CRACDL, CA10, KCTD4, RIN1, RFX3, RAPGEFL1, PDYN, KCNJ4, CHRNA1, TP53I11, TIAM1, TMEM35A, SPON1, ELK1, SLC29A4, CCDC85A, ITGA7, SLC47A1, GRP, CEBPD, EHD1, GNAL
Column: JPN-240026-at-2.pdf-80-MRTFB

Genes (35): KCNK1, CA10, THOC3, TNNT2, ELK1, PCDH20, EHD1, GNAL, PCP4, KCNIP2, RFX3, OLFM1, RAPGEFL1, ITGA7, KCNJ4, KCTD4, BCL11B, CEBPD, CALM1, LRTM2, TIAM1, SLC29A4, CRACDL, RIN1, TMEM35A, SLC47A1, CHRNA1, TP53I11, PDYN, CCDC85A, TMSB10, SPON1, BTG1, GRP, JAG1
Column: JPN-240026-at-2.pdf-80-MRTFB_1

Genes (28): SCART1, PCBP3, NPY1R, ZMAT4, ADRA1B, CHRD, BTG3, TGFA, PPL, SEMA3C, P2RX2, GRM2, GSG1L, TAMALIN, RMND5A, SLC8A2, IGSF1, MYO5B, PROX1, MCOLN3, ADAMTS8, JPH1, DSP, PLXNA4, SHISA9, AQP3, SMAD4, SLA
Column: JPN-240026-at-2.pdf-81-C1QL2; JPN-240026-at-2.pdf-81-C1QL2_1

Genes (16): KCNC4, SMAD3, ASPHD2, PKIG, IGSF10, ANO3, BTNL9, MIMS2, DISP3, STOX2, ELAPOR1, ADAM22, LZTS3, AUTS2, CNGB1, TMT1B
Column: JPN-240026-at-2.pdf-82-BTBD31

Genes (18): STOX2, PKIG, IGSF10, ATP2B4, ASPHD2, AUTS2, SMAD3, KCNC4, ADAM22, ELAPOR1, ANO3, MIMS2, LZTS3, CAMK2N1, DISP3, TMT1B, CNGB1, BTNL9
Column: JPN-240026-at-2.pdf-82-BTBD3

Genes (17): GPC4, PDE1B, MAP3K20, GSDME, STK17B, ANXA11, USP2, BHLHE41, PITPNM2, BDNF, CEBPB, KCTD16, GALNT14, DGKB, SLC7A14, COL25A1, FLRT3
Column: JPN-240026-at-2.pdf-83-YPEL4

Genes (18): NPTX1, USP2, COL25A1, ANXA11, DGKB, KCTD16, GPC4, FLRT3, CEBPB, PDE1B, MAP3K20, BHLHE41, GSDME, PITPNM2, GALNT14, BDNF, STK17B, SLC7A14
Column: JPN-240026-at-2.pdf-83-YPEL4_1

Genes (15): TBC1D1, MEF2C, CXXC5, TUBA8, GARNL3, GLCCI1, HRK, KIRREL3, TDRD9, SYT16, TSHZ1, CDH8, LENG8, ERICH3, GALNT16
Column: JPN-240026-at-2.pdf-84-TNFRSF25

Genes (18): NRN1, SPHKAP, GALNT16, KIRREL3, ERICH3, TSHZ1, TBC1D1, TDRD9, GARNL3, GLCCI1, MEF2C, TUBA8, CXXC5, SYT16, CDH8, LENG8, SLIT1, HRK
Column: JPN-240026-at-2.pdf-84-TNFRSF25_1

Genes (14): ZNF488, SPTB, BHLHE22, UBP1, SCN3A, ADGRL2, GPRIN1, DNAL4, NGEF, CRIP2, MRAP2, EPHA7, LMO7, DUSP14
Column: JPN-240026-at-2.pdf-85-CAMK2B1

Genes (18): NGEF, LMO7, GPRIN1, SYNPR, PPP3CA, ADGRL2, MRAP2, BHLHE22, UBP1, GABRB3, DNAL4, EPHA7, ZNF488, SCN3A, SPTB, CRIP2, RTP5, DUSP14
Column: JPN-240026-at-2.pdf-85-CAMK2B

Genes (14): ZNF704, ELMOD1, DAPK1, KCNJ3, PDE8B, CELF1, LRATD1, RHPN1, KLHL21, KLHDC8B, PTMS, BTBD9, RAB40B, H1-10
Column: JPN-240026-at-2.pdf-86-DTNB

Genes (18): KLHL2, ELMOD1, CELF1, H1-10, PEG10, ZNF704, KCNJ3, KLHDC8B, PDE8B, DAPK1, PTK2B, LRATD1, PTMS, ATP1A1, KCNJ6, RAB40B, BTBD9, RHPN1
Column: JPN-240026-at-2.pdf-86-DTNB_1

Genes (13): SIPA1L1, MAOB, JUN, LRRC7, C2orf80, ARFGEF3, AKAIN1, DTWD1, RASGRF2, NCAM2, RTN4R, CSMD3, NBEA
Column: JPN-240026-at-2.pdf-87-HPCAL4

Genes (18): NBEA, C2orf80, LMO3, RTN4R, LRRC7, CAMKK1, SIPA1L1, MAOB, DOC2A, EDIL3, JUN, DTWD1, AKAIN1, ARFGEF3, RASGRF2, NCAM2, CSMD3, VSTM2L
Column: JPN-240026-at-2.pdf-87-HPCAL4_1

Genes (12): LANCL2, THRA, SOBP, GOLGA8A, TEF, GFRA2, MEF2D, DERL1, SYNE1, GPR85, EFNB3, DGKG
Column: JPN-240026-at-2.pdf-88-HLF

Genes (18): THRA, DGKG, SOBP, BMERB1, SYNE1, GOLGA8A, CDK5R1, MEF2D, EFNB3, ATP8A1, LANCL2, PGBD5, GFRA2, DERL1, CNKSR2, KCNIP4, TEF, GPR85
Column: JPN-240026-at-2.pdf-88-HLF_1

Genes (16): CXCL12, SLC4A7, CACNA1E, SHISA7, NECAB3, SLC1A6, CDC42EP3, TMEM240, RASGRP1, ST6GALNAC5, IL17RA, LRRC10B, TPM1, DOCK10, FLCN, NLGN4X
Column: JPN-240026-at-2.pdf-89-CACNA2D1

Genes (19): ST6GALNAC5, TPM1, TMEM240, TMEM130, LRRC10B, RASGRP1, CACNA1E, FLCN, NECAB3, SLC1A6, GABRA5, TSPYL1, CXCL12, CDC42EP3, IL17RA, DOCK10, SLC4A7, SHISA7, NLGN4X
Column: JPN-240026-at-2.pdf-89-CACNA2D1_1

Genes (12): SH3GLB2, IDS, TBC1D10A, EIF4A2, ABLIM3, DDX54, PDIA2, FBXO34, CDK10, CNIH3, LIN7C, TSHZ2
Column: JPN-240026-at-2.pdf-90-SYT17

Genes (17): IDS, FBXO34, CDK10, ABLIM3, PDIA2, CNIH3, SNAP25, EIF4A2, CHGB, TBC1D10A, RBFOX1, SH3GLB2, GRIA2, RASL10A, TSHZ2, DDX54, LIN7C
Column: JPN-240026-at-2.pdf-90-SYT17_1

Genes (16): SMG1, C1orf115, CCDC3, SSX2IP, MAL2, MGAT5B, FAM193B, ABTB1, RIMBP2, TAGLN2, NOL4, NREP, TMEM70, IQSEC2, CELF3, KHDRBS1
Column: JPN-240026-at-2.pdf-91-SOWAHA1

Genes (19): SMG1, GABARAPL1, MAL2, SSX2IP, CRTC1, ABTB1, KHDRBS1, NREP, MGAT5B, PARM1, TMEM70, FAM193B, IQSEC2, TAGLN2, NOL4, RIMBP2, C1orf115, CELF3, CCDC3
Column: JPN-240026-at-2.pdf-91-SOWAHA

Genes (14): PARD3, CAMK1, GABRG2, STK32C, RNF144A, FKBP5, EGR3, NAAA, GOLGA7B, RASD2, DRP2, CIT, INSIG2, NEUROD1
Column: JPN-240026-at-2.pdf-92-PRR7

Genes (18): DRP2, NAAA, RNF144A, INSIG2, PARD3, TPD52, NAPA, GOLGA7B, EGR3, PEX5L, NEUROD1, CAMK1, GABRG2, RASD2, CIT, FAM131A, FKBP5, STK32C
Column: JPN-240026-at-2.pdf-92-PRR7_1

Genes (17): DUSP26, LAMP5, PDPK1, ADGRB2, PRAG1, KCNC3, SPTBN4, GPR83, ATP9B, COL26A1, XRCC4, DIXDC1, ACAP3, MAPK11, MPDZ, CACNA1C, LRRC8B
Column: JPN-240026-at-2.pdf-93-ARPP21

Genes (19): ACAP3, PRAG1, DUSP26, XRCC4, GPR83, MPDZ, DIXDC1, LAMP5, KCNC3, SPTBN4, MAPK1, COL26A1, ZDHHC22, ADGRB2, PDPK1, LRRC8B, ATP9B, CACNA1C, CPLX2
Column: JPN-240026-at-2.pdf-93-ARPP21_1

Genes (12): DNAJC12, KSR1, CX3CL1, AGFG2, TTC33, CDK17, TRIM9, VWA5B2, PKD1, BCR, MAN1C1, TMOD1
Column: JPN-240026-at-2.pdf-94-NPTXR1

Genes (18): GAD1, CLSTN2, CDK5R2, DNAJC12, CDK17, RPH3A, PKD1, TRIM9, TTC33, CX3CL1, TMOD1, AGFG2, TAFA2, KSR1, MAN1C1, VWA5B2, CAMKV, BCR
Column: JPN-240026-at-2.pdf-94-NPTXR

Genes (15): ATP9A, MCTP1, CAMK2N2, PURB, PIK3CB, KLF9, ABHD17C, QTRT1, RABL2A, MEIS3, ZMYND8, MAGI1, ARHGAP44, RIPOR1, TSPYL5
Column: JPN-240026-at-2.pdf-95-CCSAP

Genes (18): ZMYND8, RABL2A, SYT7, ARHGAP44, ABHD17C, MCTP1, TSPYL5, PURB, PIK3CB, CAMK2N2, MAGI1, KLF9, MEIS3, ATP9A, GPM6A, CYRIA, RIPOR1, QTRT1
Column: JPN-240026-at-2.pdf-95-CCSAP_1

Genes (14): RIPOR2, IP6K2, INKA2, SPOCK3, SFXN3, KCNH1, NCK2, PPP1R9A, ACTN1, DMTN, PRRC2B, TMEM198, RYBP, SAMD12
Column: JPN-240026-at-2.pdf-96-FHL2

Genes (18): NCK2, ACTN1, RIPOR2, RYR2, TCAF1, PRRC2B, RYBP, GDA, PPP1R9A, SFXN3, SAMD12, INKA2, SPOCK3, KCNH1, TMEM198, DMTN, EHD3, IP6K2
Column: JPN-240026-at-2.pdf-96-FHL2_1

Genes (14): FAM168B, TMEM120B, KIFC2, NISCH, GRM1, FRRS1L, SSBP4, GPR162, CPEB4, SLITRK4, PDCD4, PRKACB, ATP13A3, THUMPD1
Column: JPN-240026-at-2.pdf-97-LIMD2

Paper: PMC11495544 (part 1 of 2)
